Source: Rummagene, which extracts columns of genes from supplementary tables. Genes are given as human symbols even where the study used another organism, and not in the table's order.

Genes (200): ABCA13, ACE, ACTB, ADCYAP1R1, AHCYL2, AKIP1, AP1AR, AP4M1, ARHGAP20, ARID1A, ARL13A, ATAD3B, ATP2C1, BAZ1B, BCAN, BRAT1, BRPF3, BSN, CACNA1F, CASZ1, CCR2, CD93, CDK19, CENPVL3, CFAP251, CGREF1, CHD4, CIROP, CLIC6, COL16A1, CORO2B, CTNNB1, CUX1, DAZAP1, DCAF11, DEAF1, DISC1, DLGAP3, DNAH8, DNHD1, EFHD2, EPHX1, EPS8L1, ERN2, EXO1, F2R, FAH, FAM169A, FAM186A, FANCG, FBRSL1, FBXO28, FEZF2, FOXD3, FOXL3, FSCN1, GIMAP1, GLI4, GLS, GNAS, GRM4, HAND2, HDAC11, HELZ, HES5, HOXA4, HTR6, HUWE1, IFRD2, IL19, INO80E, IPO9, IQGAP2, IRS2, IVL, KCNQ4, KIF5C, KLK4, KMT5A, KRAS, KRT15, KRTAP4-4, LARP1, LONP1, LOXL3, LRIG3, LRP5, LRRCC1, LTBP4, MAFA, MAGEE1, MCM2, MED19, MEIOC, MICAL2, MICOS13, MIER2, MLLT6, MYC, MYO15B, NBAS, NDE1, NDRG1, NEB, NECTIN2, NISCH, NKPD1, NOTCH3, NR1D1, NRXN1, OTOF, PABPC3, PAX5, PCBP2, PCM1, PCNT, PDE4D, PGBD2, PHRF1, PIK3CA, PLEKHA6, PNPLA4, POMC, POTEF, PPHLN1, PPP1R3F, PPP1R8, PRB2, PRDM2, PRG4, PRPF3, PRR36, PRRC2B, PRSS23, PRUNE1, PTGES2, PTGR2, PTH2, PTPN21, PTPRN2, RABGEF1, RAI1, RANBP9, RAPGEF4, RBAK-RBAKDN, RBMXL3, RNF183, RNF223, RPTN, RYR2, RYR3, SCNN1A, SDAD1, SEC16B, SECISBP2L, SERPINE3, SERTAD2, SGPL1, SH3KBP1, SIRT1, SLAMF7, SLC12A5, SLC27A3, SLC45A4, SLC4A5, SLFNL1, SMARCA5, SMC5, SP8, SPAG17, SPATA25, SPINK5, STK11IP, STT3A, STUM, TENT4A, TERF1, TEX13D, TLR7, TMEM59L, TNFAIP2, TNFRSF10C, TPR, TRIM42, TRIM67, TRPV1, TTLL11, TYK2, UCP3, UNC79, USP7, UTP20, YY1AP1, ZC3H4, ZC3H6, ZC3H7A, ZFP64, ZNF185, ZNF264, ZNF830
Column: 41598_2025_90136_MOESM2_ESM.xlsx-GI0206006-GI0206015-Gencode_34_hugoSymbol

Genes (200): ABHD16B, ACTB, ADAM18, ADCYAP1R1, ADGRG5, AEBP1, AK8, AKIP1, ANKLE1, AP1AR, AP4M1, APC2, APOBR, ARHGAP20, ARHGAP35, ARID1A, ARL13A, ASCL5, ATG9A, ATP10A, ATP2C1, ATXN2L, AXDND1, B4GALNT4, BHLHE41, C19orf84, CACNA1F, CACNA1H, CAPN1, CCR2, CD99L2, CDK13, CDV3, CENPVL3, CFAP251, CHD4, CHERP, CHFR, CILP, CIROP, CLDN6, COL5A1, COL9A3, CPD, CRHR2, CTNNB1, CTNND2, CUX1, DCAF11, DCAF8L2, DEK, DNAH8, DNHD1, DSPP, EPS8L1, EXO1, F5, FAM169A, FAM186A, FBXO28, FEZF2, FOXD2, FOXL2, FOXO3B, FSCN1, GIGYF1, GLDC, GLS, GOLGA6L2, GOLGA6L22, GON4L, GPR153, GPR6, GRK2, GRM4, HELLS, HELZ, HLA-G, HOXA13, HOXA4, HUWE1, IGLL1, INAFM2, INF2, INPPL1, IQSEC3, IRS2, ITGA3, ITPRIP, IVL, KCNK12, KCNQ4, KLK4, KRAS, KRT10, KRT15, KRT34, KRT76, KRTAP10-9, KRTAP4-4, KRTAP5-11, KRTAP5-6, KRTAP5-8, LENG1, LORICRIN, LRIG3, LTBP4, MAGEL2, MCM2, MICAL2, MUCL3, MYCN, MYO15B, MYO1F, NAV2, NBAS, NEU2, NR1D1, NRDC, NRXN1, OBSCN, OLFML3, ONECUT2, OR13F1, OR6F1, PELP1, PGBD2, PIK3CA, PPARGC1B, PPP1R8, PRB2, PRG4, PRRC2B, PRSS23, PRUNE1, PTGES2, PTGR2, PTH2, PTPRF, PVRIG, RANBP9, RAPGEF4, RCSD1, REXO1, RNF183, RPTN, RTP5, RXRB, RYR2, RYR3, SACK1H, SCAF4, SCNN1A, SDAD1, SECISBP2L, SERTAD2, SGPL1, SH3KBP1, SHANK1, SIX3, SLAMF7, SLC12A6, SLC39A13, SLFNL1, SMC5, SMG7, SP8, SPDYE6, SPEM2, SPINK5, SPPL2B, SSTR3, STT3A, STUM, STXBP5L, SYNE2, TAS2R60, TCEAL6, TCHH, TENM1, TENT4A, TLR7, TMEM59L, TOX2, TRIM67, TRPV1, TSPYL5, TYK2, UNC79, USP7, UTP20, VPS9D1, XKR6, YY1AP1, ZC3H4, ZFP64, ZNF574, ZNF697, ZNRF3, ZSWIM5
Column: 41598_2025_90136_MOESM2_ESM.xlsx-GI0206006-GI0206024-Gencode_34_hugoSymbol

Genes (197): ABCC5, ACP4, ADAMTSL1, AEBP1, AGPAT2, AIG1, ALPK3, AMY1C, ASB2, ATF7IP2, ATP2B4, ATXN2L, ATXN7, AWAT1, BAG4, BAG6, BAZ1B, CACNA1C, CARD10, CASKIN1, CAV3, CCDC57, CCDC61, CCDC73, CCL4L2, CDH22, CDK12, CELSR3, CFAP100, CFAP46, CILP, CITED2, CKAP2L, COL5A2, COL5A3, COL7A1, CREBZF, CT45A9, CYBA, DBF4B, DCHS1, DCP1B, DEK, DHX37, DIP2C, DISC1, DNAH12, DOCK6, DSP, DTD2, DUT, ERVMER34-1, EVC2, FAM120B, FAM161B, FBXL17, FHL3, FLG2, FOXD3, FOXK2, GAL3ST2, GLYATL1, GNAS, GP1BA, GRIN3B, H2AC13, HDAC9, HDGFL1, HEG1, HIVEP2, HOXA4, HTT, IL12RB1, IL1A, INCENP, IRS2, ITGA3, ITM2B, KCNJ3, KIAA0408, KRABD3, KRTAP10-1, KRTAP4-4, KRTAP4-8, KRTAP5-10, KRTAP5-8, LAMB3, LARP1, LHCGR, LMOD3, LORICRIN, MAFA, MASP1, MATN3, MBD2, MCF2L2, MECOM, MEDAG, METTL23, MIDEAS, MMEL1, MMS19, MRC1, MRPL2, MRPL28, MUC12, MUC3A, MYO15B, MYO18A, NDRG1, NEFH, NEK8, NICOL1, NR0B2, OASL, OLFM2, OLIG1, OR4C13, OR4C6, OR8S1, OSBPL7, PAGR1, PCDH1, PDCD7, PELP1, PGLYRP2, PHACTR1, PHLPP1, PLPPR3, PMEPA1, PNLIPRP3, PRB2, PRCC, PRDM11, PROCA1, PRPF40B, PRUNE1, PTPN23, PTPRF, RAB3GAP2, RAB6B, RASSF10, RBM14-RBM4, RBM27, REXO1, RFC3, RNASEH2B, RNF14, RNF223, RP1L1, RPS2, RREB1, SACK1H, SAP130, SETD1B, SHANK1, SHANK3, SHC1, SHROOM1, SIM2, SLC27A3, SLC43A2, SLC45A1, SLC4A3, SLC7A10, SLC9A4, SNAP91, SNX25, SP8, SPHKAP, SPRED3, SPRR1B, SPRR5, SPTY2D1, SRRM2, SVEP1, TAF11L11, TCHH, TERT, THOC6, TICAM1, TIGD1, TMEM129, TNXB, TRIM17, TUBGCP6, UMODL1, USP20, VEPH1, WDR26, WNT16, WNT7A, ZC3H4, ZIC5, ZNF341, ZNF598, ZNF727
Column: 41598_2025_90136_MOESM2_ESM.xlsx-GI0206007-GI0206016-Gencode_34_hugoSymbol

Genes (269): ABCA4, ABCC10, ADAMTSL1, AFF3, AGBL5, AGPAT2, ALDH2, AMY1C, AP1M1, ARFGAP3, ASB2, ASCL1, ATAD3B, ATF7IP2, ATP2B4, AWAT1, B3GNT8, BAG4, BAG6, BHLHE23, BRCA2, C19orf84, CACNA1H, CAV3, CAVIN2, CCDC57, CCDC61, CCDC73, CCDC9B, CD177, CDAN1, CDK12, CELSR3, CEMP1, CFAP251, CGB1, CGREF1, CHERP, CHRNG, CILP, CKAP2L, CLASRP, CLSTN1, COL5A2, COL7A1, CPD, CR2, CT45A9, CTSD, CYBA, CYP21A2, CYP4A11, DAZAP1, DCHS2, DCP1B, DEK, DHX37, DIP2C, DISC1, DNAH12, DSP, DTD2, DYNC2I1, EMP3, EOMES, EWSR1, EZHIP, FBRS, FERD3L, FLG2, FLRT2, FMNL2, FOXK2, FOXL2, FOXN1, FZD8, GAREM1, GCNA, GEMIN2, GINM1, GLMP, GLP1R, GLYATL1, GNS, GPC2, GRM3, GSG1L, H2AC14, H2BC26, HDAC9, HELZ2, HIC2, HOXA4, HPSE2, HSF4, HSP90B1, IGFALS, IPO9, IRS2, IRX3, ITGA5, ITM2B, KAT6B, KCNN2, KIAA0408, KIF7, KMT2A, KMT5A, KRT10, KRT14, KRTAP10-5, KRTAP9-7, KRTAP9-9, LAG3, LAMC3, LGALS3, LHCGR, LILRB1, LMOD2, LORICRIN, LOXL2, LRRC36, LRRCC1, LRRK1, MAB21L1, MAFA, MAGEL2, MAL2, MBNL1, MDGA2, MECOM, MED1, MMP17, MMS19, MRC1, MTCH2, MUC12, MUC17, MUC22, MUC3A, MYEOV, MYL6B, MYO15B, MYO18A, NAB2, NEB, NECTIN4, NEIL3, NES, NLGN3, NLRP1, NLRP12, NOS1, NOX4, NOXA1, NR4A3, NTSR2, NUDT19, OLIG3, ONECUT2, OR10G7, OR10G8, OR1S1, OR4C6, OR8S1, OSBPL7, P2RX2, P3H2, PARP10, PGBD2, PI4KA, PIP5K1C, PLEKHG4B, PNLIPRP3, PNMA6E, POLR1F, POLR1G, POU3F2, PPIL4, PPP4R3B, PRDM11, PRG4, PROCA1, PRPF3, PRPF40B, PRRC2C, PRUNE1, PSD2, PSG11, PTPN12, PTPN22, PTPN23, PUS10, PXN, RAB11FIP5, RAB6B, RBM14-RBM4, RNF14, RNF183, RNF223, RNPEPL1, RP1L1, RTN3, RUNX1, SAP130, SCRIB, SCYGR6, SEMA6B, SETD1B, SHANK1, SHC1, SHCBP1L, SHROOM1, SIGLEC1, SIPA1L2, SLAMF7, SLC25A37, SLC25A5, SLC4A3, SLC7A10, SLC9A4, SLCO3A1, SLX4, SNAP91, SNAPC4, SP4, SPHKAP, SPRR5, SPTY2D1, SRRM2, SSH3, SVEP1, TAF15, TAL1, TAS2R45, TERT, TEX13C, TFDP1, TFE3, TGOLN2, THOC6, TIGD1, TMEM94, TNK2, TRAPPC2L, TRIM55, TRIM65, TRIO, TRPV1, TRUB1, TSLIG3B, TUBGCP6, USP35, VCF1, VEPH1, VSIG8, WDR26, WDR55, WIZ, WNT9A, ZAN, ZBTB7C, ZC3H4, ZNF567, ZNF574, ZNF628, ZNF727, ZSWIM6, ZSWIM9
Column: 41598_2025_90136_MOESM2_ESM.xlsx-GI0206007-GI0206025-Gencode_34_hugoSymbol

Genes (477): ABCA9, ABCF1, ACAN, ACP7, ACSL3, ACTC1, ACTR5, ADA, ADAMTS2, ADAMTSL1, ADGRE5, AEBP2, AGER, AGGF1, AGPAT2, AGR2, AHCTF1, AKAP13, AMBP, AMMECR1, ANKRD26, ANKRD30A, ANKRD30B, ANO9, APH1A, APOBR, ARAP3, ARHGAP17, ARHGAP31, ARHGEF4, ARID1B, ARMCX4, ARVCF, ASCL1, ATN1, ATP8B1, ATP8B3, AURKA, AXDND1, B4GALNT4, BCAN, BCL11B, BLOC1S3, BRPF1, BRSK1, C11orf65, C19orf84, C1orf35, C20orf144, CA1, CACNA1A, CACNA1D, CACNA1G, CACNG3, CAPN13, CARM1, CASP1, CASP8AP2, CASZ1, CCDC166, CCDC50, CCDC60, CCDC61, CCDC92, CCER1, CCKBR, CDC14C, CDC5L, CDCA2, CDH6, CDH9, CDHR5, CDIPT, CDS1, CELSR3, CENPF, CEP135, CFAP206, CFAP251, CHD9, CILP2, CIROP, CKAP2, CLUH, CNNM2, CNPPD1, CNTROB, COL12A1, COL22A1, COL4A3, COL6A2, COL7A1, COL8A2, COL9A3, CPA4, CPEB2, CPSF6, CRYBA2, CSGALNACT2, CTNND2, CYBA, CYP17A1, DAB2, DACH2, DCLK2, DEK, DHRS4, DISC1, DLG3, DLGAP3, DMXL2, DNAH9, DNAJC7, DNM1, DNMT3B, DPYSL3, DSPP, DTX2, DUOX2, DYNC1LI1, DYSF, EFNA1, EGR4, EID2, EIF3A, ELL3, EMILIN1, EPHA5, ERBB2, ESYT1, EVPL, EXOSC9, EYS, F3, FAAP20, FAAP24, FAM184B, FAM186A, FAM47A, FAM47C, FANCM, FAT4, FBXW9, FGR, FKBP1A, FRAS1, FRAT1, FRY, FSTL5, FZD2, GABBR1, GAGE2A, GALK1, GANC, GAREM2, GARIN5B, GATA1, GATAD1, GCNA, GDAP1, GHDC, GMCL2, GNAS, GOLGA6L22, GSG1L, GTPBP2, GUCA1A, H2AJ, H2BC3, H2BW2, HDGFL2, HDLBP, HMGN5, HMX1, HOXB5, HRC, HSF1, HSPA8, HTR1F, HTR3D, HTR5A, IGLON5, IGSF22, INAFM1, INAFM2, IRS4, IRX1, IRX3, ISLR2, ITGA8, IVL, IZUMO3, JAG1, KCNG2, KCNH8, KCTD1, KDM6B, KEAP1, KHDC4, KIAA0232, KIAA0408, KIF7, KLF10, KLHDC7B, KLHL14, KMT2C, KRTAP10-11, KRTAP4-4, KRTAP4-7, KRTAP5-10, KRTAP5-2, KRTCAP3, L1CAM, LAX1, LDHAL6A, LDOC1, LIN54, LRP1, LRRCC1, LTBP4, MADCAM1, MAGEA10, MAGEB16, MAGEC1, MAGEC2, MAP2, MAP3K10, MAPKAPK2, MBD2, MBD6, MDN1, MEGF6, MEPE, MESP2, METTL3, MIER2, MISP, MSH6, MTBP, MTCH2, MTDH, MTHFD1, MTMR14, MTMR8, MUC16, MUC17, MUC3A, MUC5AC, MYBPC2, MYF5, MYH9, MYO15A, MYO15B, MYO16, MYO18A, MYO1E, MYOM3, MZF1, NAA15, NALF1, NAP1L1, NAV1, NBEAL1, NCKIPSD, NCOR2, NDST4, NEFM, NKX2-2, NLGN3, NLRP9, NMRK1, NOTCH2, NPIPB4, NPY1R, NRBP1, NUCB1, NUDT11, NUPR2, NUTM2F, NYAP1, NYNRIN, OR2T12, OR4S1, OR51B4, OR52H1, OR52N1, OR8B4, OTUD6B, P3H2, PACS2, PACSIN3, PADI4, PAGR1, PALD1, PAN3, PARD6G, PAX2, PBX4, PCK1, PCM1, PCNT, PCOLCE, PDCD1LG2, PDP1, PDX1, PDZD2, PERCC1, PFAS, PGBD2, PIWIL1, PJA1, PJVK, PLB1, PLCD1, PLD6, PLIN4, PLPP5, PMEPA1, PNMA1, PNMA6E, POLE, POP1, POU2F1, POU3F3, PRAMEF2, PRDM9, PRKCE, PRKDC, PRL, PRPF6, PSD2, PSMD8, PTF1A, PTPRT, QRICH2, R3HCC1L, RAD50, RAD54L2, RANBP9, RBCK1, RBM14-RBM4, RBM6, RBMXL3, RBP3, RCOR1, RECQL4, RETREG1, RICTOR, RNF17, RNF19B, RNPEPL1, RPL14, RRAGD, RTBDN, RTTN, RXFP3, RXRB, RYR1, SACK1H, SALL3, SAMSN1, SCNM1, SCRT1, SEMA4D, SEPTIN4, SH3PXD2B, SHANK1, SHC2, SHISA2, SHPK, SKIC2, SLC13A3, SLC25A24, SLC25A34, SLC35F3, SLC39A8, SLC45A3, SLC4A1, SLC4A1AP, SLC4A4, SLC5A8, SLC9A7, SLF1, SLX4, SMG1, SNTA1, SOWAHD, SOX17, SP8, SPATA16, SPMIP4, SPRR5, SPTBN5, SRCAP, SRRM2, SRSF9, STAT2, SVEP1, SYMPK, TBC1D9B, TCEAL1, TDP2, TECTA, TEKT5, TENT4A, TFAP2B, TIGD5, TINAGL1, TLL1, TM4SF4, TMEM100, TMEM106A, TMEM131L, TMEM270, TMEM63A, TMPRSS13, TNR, TNRC6C, TOP2A, TP53, TPCN1, TRAPPC4, TREML2, TRIM10, TRIM32, TRIOBP, TRIR, TSPAN4, TTLL11, TTN, TUBGCP6, TXNDC2, UGT3A1, UGT8, ULK3, UPF2, USP20, USP7, VPS45, VSTM2B, WAS, WDR25, WDR73, WDR91, WDR97, WHRN, WNK2, WNT5A, XKR8, XPA, XPO7, YAP1, ZC3H18, ZDHHC4, ZFP2, ZFP92, ZIC1, ZMYM1, ZMYM2, ZMYND8, ZNF230, ZNF236, ZNF266, ZNF337, ZNF341, ZNF433, ZNF449, ZNF503, ZNF518A, ZNF574, ZNF576, ZNF626, ZNF628, ZNF672, ZNF707, ZNF728, ZNF80
Column: 41598_2025_90136_MOESM2_ESM.xlsx-GI0206008-GI0206017-Gencode_34_hugoSymbol

Genes (483): ABCD1, ABCG4, ABLIM2, ACAD10, ACAN, ACP7, ACSL3, ACTC1, ACTR5, ADA, ADAMTS17, ADAMTS2, ADAMTSL1, ADAMTSL4, ADGRE5, ADGRL1, ADPRHL1, AEBP1, AEBP2, AGER, AGGF1, AHCTF1, AMBP, AMER3, ANKRD13B, ANKRD26, ANKRD30A, ANO1, ANO9, APH1A, ARAP3, ARHGAP17, ARHGAP31, ARHGEF4, ARID1B, ARMCX4, ARVCF, ATF5, ATF7IP2, ATN1, ATP8B3, AURKA, AXDND1, B4GALNT4, BLOC1S3, BMP6, BRPF1, BRSK1, C11orf71, C1QB, C1orf35, CA1, CACNA1D, CACNA1G, CACNG3, CAPN13, CASP1, CASP8AP2, CASZ1, CBX4, CCDC120, CCDC157, CCDC60, CCDC61, CCDC92, CCER1, CCNB1IP1, CDC5L, CDH6, CDH9, CDIPT, CDS1, CDX1, CEBPB, CELSR3, CENPF, CEP135, CEP170, CFAP206, CHD5, CHD9, CHSY3, CILP2, CITED2, CKAP2, CLUH, CNPPD1, CNTRL, COL12A1, COL22A1, COL4A3, COL5A3, COL6A2, COL6A5, COL7A1, CPA4, CPEB2, CPS1, CPSF6, CRLF1, CRYBA2, CSGALNACT2, CSPG4, CTNND2, CXXC1, CYBA, DAB2, DACT3, DCLK2, DCP1B, DEK, DENND6B, DGKK, DKK1, DLG3, DLGAP3, DMRT3, DNAH10, DNAH9, DOCK8, DRAP1, DTX1, DYNC1LI1, DYSF, EEF2K, EGR4, ELL3, ELMO1, EMC10, EPHA5, ERBB2, ERBIN, ERN1, EXOC6B, EXOSC9, EYS, F3, FAM184B, FAM186A, FAM47A, FANCM, FBRS, FBXO45, FBXW9, FER1L6, FEV, FGR, FKBP1A, FNDC3B, FRAT2, FREM3, FSTL5, GABBR1, GAREM2, GARIN5B, GATA1, GCNA, GDAP1, GDF6, GLMP, GNAS, GOLGA6L22, GPR179, GPR35, GPR6, GRINA, GSG1L, GUCA1A, H2BC3, H2BW2, HDLBP, HECW1, HGF, HIC1, HIVEP3, HMX1, HMX3, HNRNPUL2, HOXA5, HOXB5, HR, HSF1, HTR1F, HTR5A, IGFALS, IGLL5, IGLON5, IL12RB1, INAFM2, IRF2BPL, IRX1, IRX3, IRX4, IRX6, ITGA8, IZUMO3, JAG1, KCNG2, KCNH8, KEAP1, KHDC4, KHNYN, KIAA0232, KLF18, KLHL14, KRT2, KRTAP10-3, KRTAP5-11, KRTAP5-7, KRTCAP3, L1CAM, LAX1, LCE2A, LIN54, LORICRIN, LPA, LRP4, MAB21L1, MADCAM1, MAF, MAFA, MAGEA10, MAGEB16, MAGEC1, MAGEC2, MAP2, MAPK8IP2, MAPKAPK2, MARCHF9, MBD5, MBD6, MCAM, MDN1, MED1, MED12L, MEGF6, MEPE, MESP2, METTL3, MIB2, MISP, MMP25, MRAS, MRPL53, MSH6, MSL1, MTBP, MTHFD1, MTMR11, MTNR1A, MUC16, MUC17, MUC3A, MUC5B, MUCL1, MYBPC2, MYEOV, MYF5, MYH9, MYLK, MYO15A, MYO18A, MYO1E, MZF1, NAA15, NBEA, NBEAL1, NDST4, NECTIN2, NEFH, NEU2, NF1, NISCH, NKX2-2, NKX2-3, NLGN3, NLRP12, NLRP9, NMRK1, NPIPB4, NPY1R, NUCB1, NUDT11, NUPR2, NWD2, ONECUT2, OR1N2, OR1S1, OR1S2, OR2T12, OR4S1, OR52H1, OR52N1, OTUD6B, OTUD7B, P2RY12, P3H2, PADI4, PAGE2, PALD1, PARD6G, PAX2, PBX4, PCDHB13, PCID2, PCK1, PCLO, PCNT, PCOLCE, PDP1, PEAK3, PFAS, PGAP6, PHB1, PHLPP1, PIDD1, PJA1, PLB1, PLEC, PLOD3, PLPP5, PLXND1, PNMA1, POLR2G, POP1, POTED, PPP4R3A, PRAM1, PRB2, PRDM10, PRDM8, PRKCE, PRKDC, PRL, PRP4K, PRR12, PRR36, PRR4, PRUNE1, PSMD8, RAB11B, RAD23A, RAD50, RAP1GAP2, RBM12B, RBM44, RBM6, RBMXL3, RECQL4, RELB, RFC3, RGS14, RNF17, RNF183, RNF31, RPL14, RRAGD, RTBDN, RTTN, RXFP3, RXRB, RYR1, SAAL1, SACK1H, SALL3, SALL4, SAMD1, SAMSN1, SCNM1, SCRT1, SELPLG, SEMA4D, SEPTIN4, SETMAR, SH3BP4, SHANK1, SHC2, SHISA2, SIGLEC1, SKIC2, SLC12A7, SLC13A3, SLC29A2, SLC45A3, SLC4A1, SLC4A1AP, SLC4A4, SLC9A7, SLCO5A1, SLF1, SMG1, SNTA1, SOWAHD, SOX18, SOX4, SPAG17, SPATA16, SPHK2, SPMIP4, SPTY2D1, SRRM2, SRSF9, STAT2, STUM, SVEP1, SYNPO2, TAF15, TBC1D9B, TCEAL1, TCERG1, TCF19, TCHH, TCIRG1, TDP2, TDRD6, TECTA, TENM2, TEPSIN, TFDP3, TLL1, TMC6, TMEM106A, TMEM131L, TMEM270, TMEM63A, TNFSF13B, TNK2, TNR, TNRC6C, TOP2A, TOR1AIP2, TP53, TPCN1, TREML2, TRIM10, TRIM32, TSHZ2, TTLL11, TUBGCP6, TXNDC2, UGT3A1, UGT8, ULK3, UMODL1, UNC13A, USP7, VPS13A, VPS45, VSTM2B, WAS, WDR25, WDR49, WDR73, WDR90, WDR91, WDR97, WNT5A, WRAP53, XKR8, XPA, XPO7, ZFP2, ZIC1, ZMYM1, ZMYM2, ZMYM3, ZNF138, ZNF230, ZNF236, ZNF266, ZNF337, ZNF358, ZNF433, ZNF469, ZNF503, ZNF518A, ZNF536, ZNF57, ZNF576, ZNF628, ZNF773, ZNF80, ZXDC
Column: 41598_2025_90136_MOESM2_ESM.xlsx-GI0206008-GI0206026-Gencode_34_hugoSymbol

Genes (400): AAAS, ABCC5, ABCD3, ABHD17C, ABRAXAS2, ADAM21, ADGRB2, ADNP2, ADRB1, AFDN, AHCYL1, AHDC1, AKAP3, ALDOB, ALOX15B, ANK3, APOB, APOBR, ARFIP1, ARHGAP1, ARHGAP17, ARHGAP21, ARHGEF17, ARHGEF28, ARMCX4, ASAP2, ASB15, ASPNAT, ATOH1, ATP5F1B, ATP6V0D1, B3GNT8, BAHD1, BCAN, BCL9L, BCORL1, BEND3, BHLHE22, BLTP1, BMP6, BRI3BP, C18orf21, C4A, CACNA1H, CASD1, CASKIN2, CBX4, CCDC183, CCDC85C, CCN2, CCSER1, CD5L, CECR2, CELSR3, CFAP47, CFAP57, CFAP96, CFAP99, CHD4, CHD7, CIAO3, CKAP5, CLCN1, CLINT1, CNBD1, CNNM2, COG7, COL11A1, COL21A1, COPG1, CPA4, CPD, CRABP1, CRADD, CREBZF, CRYBG1, CTTNBP2NL, CTU1, CXXC4, CYBA, CYRIB, DAPK1, DCAF8L2, DCLK3, DCP1B, DCTN1, DEDD2, DEF8, DGKI, DHDH, DIXDC1, DLAT, DLG4, DNAH10, DNAH17, DNAH3, DNAJC6, DNTTIP1, DST, DZIP1L, EGF, EID2, EIF3E, EIF4G3, EMILIN2, ENO3, EPB41L4B, EPPK1, EPS8L1, FAM110A, FAM110B, FAM178B, FARSA, FAT3, FBXL17, FBXO41, FGD5, FGFR2, FRY, FZD2, GALP, GASK1B, GATA3, GCC1, GCNA, GEMIN2, GFI1, GLI2, GLRX5, GNAS, GNS, GPC1, GPRASP1, GREB1, HCN2, HGF, HHIPL2, HIP1R, HLA-G, HMCN2, HNRNPF, HOMER1, HSPA12B, IGFN1, ILKAP, INTS15, IRAG2, IRF2BPL, IST1, JAK2, KCTD21, KIAA0319, KIF26A, KMT5A, KRT1, KRTAP4-16, KRTAP5-4, LAMB1, LAMB4, LCE1E, LEF1, LEMD2, LENG1, LEUTX, LNX1, LRP10, LRP3, LRP5, LRRCC1, LRTM2, LYST, LYVE1, LZTS2, MAB21L1, MACC1, MADCAM1, MAGEC2, MAMLD1, MAP3K15, MAP3K6, MAP7D1, MAST2, MBOAT7, MEGF6, MEIOC, MGAM2, MIIP, MIMS1, MINK1, MKLN1, MLIP, MORC1, MPP7, MPZL2, MRTO4, MT4, MTCH2, MTCL1, MUC22, MUC5B, MUC7, MYEOV, MYH1, MYO16, MYO3B, MYO7B, MYOM3, N4BP2, NAV2, NBEAL2, NCAN, NCKAP5L, NDUFV1, NEB, NEDD9, NEURL4, NEUROD4, NFATC4, NFRKB, NHLRC1, NID2, NKX2-1, NLGN3, NOMO1, NOS2, NOS3, NPEPL1, NPLOC4, NR0B1, NTNG1, OBSL1, OCSTAMP, OGFR, OLIG1, OR1L1, OR1N2, OR5B3, OR5W2, P3H2, PARP6, PBX2, PCDH15, PCDHA1, PCLO, PCNX1, PDPN, PERP, PHF21A, PIK3R5, PJA1, PLB1, PLEKHG4, PLEKHN1, PLPP4, PMEPA1, POMZP3, POTEF, POU5F1, PPP1R3A, PPP1R9A, PRCC, PRDM2, PRH2, PRMT1, PRPF3, PSMD11, PTGS2, PTOV1, PTPRC, PTPRZ1, PUDP, PWWP2A, PWWP3A, QSOX2, RAB11FIP5, RAI14, RBM14-RBM4, RBM27, RBM47, RBMXL2, RC3H2, RCOR2, RCSD1, REP15, RHO, RHOT2, RHOU, RNF144A, RNF25, RP1L1, RPE65, RPN2, RPS6KA1, RPS6KA3, RPS6KC1, RPTN, RRM1, RUSC2, RYR1, RYR3, SAMD1, SAMD11, SELENOP, SETX, SFRP5, SHANK1, SIGLEC1, SIGLEC9, SIX3, SLC10A3, SLC13A4, SLC16A11, SLC18A3, SLC45A1, SLC45A2, SLC45A4, SLC4A3, SLCO3A1, SLCO4C1, SMARCC2, SMYD5, SOAT2, SOBP, SOWAHA, SP8, SPEF2, SPIN3, SSH2, STAB1, STAG3, SULT2A1, SVEP1, SVIL, SYBU, SYCE1L, SYT12, TACC2, TAF6L, TANC1, TAS2R19, TBC1D14, TBCE, TDRD12, TENT5D, TEX13D, TFDP3, TG, TGFA, THSD7B, TIGD5, TKT, TLN2, TMEM158, TMEM205, TMEM59L, TMPRSS13, TNFAIP2, TNFRSF8, TNK2, TNRC18, TP53, TPP1, TPRN, TRAF7, TRIM55, TRPV1, TSSK2, TTLL11, URB1, URI1, USP20, USP27X, VDR, VILL, VSTM2L, VWF, WBP1L, WDHD1, WDR26, WDR43, WEE2, WNK2, WNT8B, XPO5, ZC3H3, ZIC2, ZNF184, ZNF197, ZNF219, ZNF236, ZNF316, ZNF341, ZNF470, ZNF775, ZNF804A, ZNF804B, ZNF862, ZNF880, ZXDB, ZYX
Column: 41598_2025_90136_MOESM2_ESM.xlsx-GI0206009-GI0206018-Gencode_34_hugoSymbol

Genes (357): AAAS, ABCF1, ABRAXAS2, ADAM21, ADGRB2, ADRB1, AFF3, AGO2, AGPAT2, AHCYL1, AK9, AKAP3, ALDH2, ALDOB, AMOTL2, ANK3, APOB, AQR, ARHGAP1, ARHGAP21, ARHGAP4, ASAP2, ASB15, ATF7IP2, ATG9B, ATP6V0D1, BAHD1, BAZ1B, BCAN, BCL11B, BCL2L1, BCORL1, BEND3, BHLHE22, BLTP1, BMP6, C4A, CACNA1A, CASD1, CASKIN2, CASZ1, CCDC15, CCDC183, CCDC85C, CCSER1, CD5L, CECR2, CELSR1, CFAP47, CFAP57, CFAP99, CHD4, CIAO3, CLCN1, CLCN7, CNBD1, CNNM2, COL4A6, COPG1, CPA4, CPD, CPEB2, CRABP1, CRADD, CREBZF, CRYBG1, CTTNBP2NL, CYRIB, D2HGDH, DAPK1, DCLK3, DCP1B, DCTN1, DECR2, DEDD2, DGKI, DGKK, DISP2, DIXDC1, DLG4, DMRTB1, DNAH17, DNAH3, DNAJC6, DNM1L, DR1, DST, DZIP1L, E2F3, EGF, EIF3J, EIF4G3, EMC1, ENAM, EPB41L4B, EPHB3, EPPK1, EPS8L1, ESX1, FAM110A, FAM110B, FAM178B, FAM194C, FAT3, FBXL17, FBXO41, FGD5, FGFR2, FXYD6-FXYD2, FZD8, GASK1B, GATA3, GBP5, GCC1, GJD3, GLI2, GNB2, GPRASP1, GPS2, GRIN1, GSE1, HCN2, HGF, HID1, HIP1R, HLA-DPB1, HLA-DQA2, HLA-G, HMCN2, HNRNPA0, HOMER1, HOXC11, IGFN1, INCENP, INTS15, IRAG2, IRX2, IST1, ITGA7, JAK2, KAT2B, KDM6B, KIAA0319, KIF26A, KIF7, KLF1, KMT2D, KRT1, KRTAP9-4, LAMB1, LAMB4, LCE1E, LEMD2, LEUTX, LNX1, LRP10, LRP3, LRP5, LYST, LZTS2, MACC1, MADCAM1, MAP3K15, MAP3K6, MBOAT7, MBTPS2, MECOM, METTL21C, MIB2, MKLN1, MLIP, MLLT6, MORC1, MPP7, MPZL2, MRTO4, MT4, MTCH2, MTCL1, MUC17, MYH1, MYO16, MYO18A, MYO1F, MYOM3, N4BP2, NAB2, NACAD, NAT16, NBEAL2, NCAN, NDUFV1, NEB, NELFCD, NES, NEURL4, NEUROD4, NFRKB, NKX1-2, NLGN3, NLRP12, NOMO1, NOS3, NPEPL1, NPL, NR0B1, NTNG1, NUCB1, NWD2, OBSL1, OCSTAMP, OGFR, OR1L1, OR5B3, OR5W2, PACS1, PARP6, PBX2, PCDH15, PCDHA1, PCNX2, PCSK5, PDPN, PELP1, PERP, PIK3R5, PJA1, PLB1, PLEC, PLEKHN1, PLPP4, PMEPA1, PODXL, POLR1B, POMZP3, PPFIBP2, PPP1R3A, PRB2, PRDM2, PRKCQ, PRMT1, PTGS2, PTOV1, PTPRC, PTPRZ1, PUDP, PWWP3A, RADIL, RAI14, RANBP9, RBM12B, RBM14-RBM4, RBM27, RBMXL2, RCOR2, RDX, REP15, REXO1, RHO, RHOT2, RNF144A, RNF223, RP1L1, RPN2, RPS6KA3, RPS6KC1, RUSC2, RYR1, RYR3, SAAL1, SFRP5, SHANK3, SHH, SLC12A3, SLC13A4, SLC18A3, SLC25A28, SLC2A12, SLC45A2, SLC45A4, SLC4A3, SLC4A5, SLC6A5, SMARCC2, SMYD5, SNED1, SOAT2, SON, SP8, SPDYE21, SPEF2, STAB1, SUZ12, SVEP1, SYBU, SYCE1L, TACC2, TAF6L, TANC1, TBC1D10C, TBC1D14, TBCE, TCEAL5, TCHH, TCP11L1, TENT5D, TERT, TEX13D, TG, TGFA, THSD7B, TKT, TLCD3B, TLN2, TMEM158, TMEM205, TNFAIP2, TNK2, TP53, TPP1, UBR4, UBXN7, UNCX, URB1, USP20, USP27X, VILL, VSTM2L, WDFY4, WDHD1, WDR43, WNT1, WNT8B, XPO5, YLPM1, ZAN, ZDHHC11B, ZFHX2, ZFHX4, ZIC2, ZNF184, ZNF185, ZNF197, ZNF219, ZNF236, ZNF316, ZNF358, ZNF469, ZNF470, ZNF598, ZNF775, ZNF787, ZNF804B, ZNF830, ZNF880, ZSWIM9, ZYX
Column: 41598_2025_90136_MOESM2_ESM.xlsx-GI0206009-GI0206027-Gencode_34_hugoSymbol

Genes (397): ABCA13, ABCC12, ABCC6, ABCG2, ACTB, ADAM32, ADAMTS13, ADAMTS2, ADAMTSL1, ADCY2, ADCYAP1R1, ADPRHL1, AFF1, AGFG2, AKAP13, AKIP1, AKNA, AKR1C3, ALS2CL, AMY1C, ANGEL1, ANK3, ANKRD26, AP1AR, AP4M1, ARAP2, AREL1, ARHGAP20, ARHGEF17, ARID1A, ARID1B, ASAP2, ASB15, ASB2, ATP2B4, ATP2C1, ATP6V0D1, AVL9, BACH1, BAG4, BAHD1, BHLHE22, BLTP1, BRCA1, CABIN1, CARD10, CASD1, CASKIN2, CAV3, CCDC141, CCDC83, CCR2, CD163L1, CDH8, CDK12, CELSR3, CEP152, CFAP57, CHD4, CHD8, CHRFAM7A, CILP, CKAP2L, CNNM2, CNTNAP5, COG7, COL19A1, COL5A2, COL6A3, COL7A1, COLGALT2, COPG1, CPA4, CPT2, CR1, CR2, CRADD, CROCC2, CRYBG1, CTNNB1, CTTNBP2NL, CUX1, CWF19L2, CYP26A1, CYP2W1, DAPK1, DCAF11, DCHS1, DCLK3, DCTN1, DDX11, DIP2C, DIXDC1, DLST, DMRT3, DNAH12, DNAH17, DNAH2, DNAH3, DNAH8, DNAJC6, DNHD1, DSP, DST, DUSP15, DYNC1H1, DYNC2H1, DZIP1L, EBF1, ECM1, EIF4G3, ELOA, ELOVL3, ENAH, ENTREP1, EPB41L4B, ERBB3, ERCC5, EXO1, FAM169A, FAT3, FAT4, FBXO28, FBXO32, FBXO41, FCRL5, FEZF2, FGFR2, FLG, FLG2, FLRT2, FSCN1, GAB1, GATA3, GCNT2, GIGYF1, GLI1, GLI2, GLYATL1, GPR27, GRM4, GTF3C5, H2AC13, HABP2, HDAC9, HDGFL1, HELZ, HEXIM2, HGF, HHAT, HIP1R, HLA-DOA, HOXC9, HPD, ICAM2, IFNK, IGFN1, IRF7, IRS1, IRX1, IST1, ITPR1, ITPR3, KCNA5, KDM4D, KHNYN, KIAA0408, KIAA1549, KIAA1671, KLHL17, KLK4, KRAS, KRT15, KRTAP26-1, KRTCAP3, LAMB1, LDLRAD3, LENG1, LEUTX, LIG3, LILRB3, LRIG3, LRIT3, LRP1B, LRP2, LRRC14, LRRC4C, LTBP4, LZTS2, MACC1, MAGEL2, MBOAT7, MCF2L2, MECOM, MEI1, MICAL3, MKI67, MLXIPL, MMS19, MPZL2, MRC1, MROH8, MRTO4, MT4, MTCL1, MUC15, MUC16, MUC17, MYBPC2, MYF5, MYH1, MYH10, MYH13, MYH6, MYH7, MYH7B, MYOM3, MYOZ3, N4BP2, NAALAD2, NCAN, NCOA6, NCSTN, NECAB2, NEURL4, NF1, NOS3, NR1D1, NR2E1, NRXN1, NTNG1, NUAK2, OBSL1, OPCML, OR1L1, OR2J1, OR4C6, OR8K3, OR8S1, ORC1, OSBPL3, OSTN, PAG1, PBX2, PCDHA1, PERP, PIK3CA, PIK3R5, PITPNM1, PJVK, PLB1, PLCL1, PLEKHG4B, PLEKHG7, PLOD3, PLPP4, PNLIPRP3, PPFIA2, PPP1R8, PRAMEF4, PRDM2, PREX2, PROCA1, PRR12, PRRC2C, PRRT2, PRTG, PTGER1, PTGES2, PTGFR, PTGR2, PTPN23, PUDP, PYDC2, QKI, RAB6B, RAPGEF1, RAPGEF4, RASGEF1A, RELCH, RHOT2, RNF14, RP1L1, RPS6KC1, RSPO1, RTEL1, RUSC2, RYR1, RYR3, SACK1E, SAMD9, SAP130, SCNN1A, SDAD1, SECISBP2L, SELL, SEMA5B, SERPING1, SETD1B, SGK3, SH3GL3, SHC1, SI, SIGLEC1, SLC13A4, SLC18A3, SLC25A34, SLC26A4, SLC37A1, SLC3A2, SLC44A5, SLC45A2, SLC6A7, SLFNL1, SLIT1, SMARCC2, SMC5, SMOC1, SMYD5, SNAP91, SNX32, SOAT2, SPAG16, SPEF2, SPEN, SPHKAP, SPOCD1, STAB1, STRADA, STT3A, SUGT1, SUSD2, SVEP1, SYBU, SYCE1L, TAF11L11, TAF6L, TAS1R2, TBC1D14, TBCE, TBX3, TERT, TET1, TEX15, TFIP11, TG, TGFA, THOC6, TIGD1, TLN2, TMEM270, TMEM59L, TNXB, TOE1, TOPAZ1, TOR1AIP1, TP53, TPCN1, TPP1, TRIM24, TRIM67, TRIM71, TRPM3, TRPV6, TSPAN11, TTC13, TTLL2, TTN, TWIST1, UBR5, UNC45B, UNC79, UTP20, VEPH1, VILL, VSTM2L, WDR73, WEE1, WWP2, XCR1, XPO5, ZC3H4, ZFAT, ZFHX4, ZFP64, ZFPM2, ZNF184, ZNF197, ZNF217, ZNF219, ZNF365, ZNF469, ZNF470, ZNF727, ZNF800, ZNF860, ZNF880
Column: 41598_2025_90136_MOESM4_ESM.xlsx-Clonal_Variants-Unnamed_0

Genes (301): ABCA13, ABCC12, ABCG2, ACTB, ADAM32, ADAMTS2, ADAMTSL1, ADCY2, ADCYAP1R1, ADPRHL1, AFF1, AKAP13, AKIP1, AKNA, ALS2CL, AMY1C, ANGEL1, ANK3, ARAP2, AREL1, ARHGAP20, ARHGEF17, ARID1B, ASAP2, ASB2, ATP2B4, ATP6V0D1, AVL9, BACH1, BAG4, BAHD1, BHLHE22, BLTP1, CABIN1, CARD10, CASD1, CASKIN2, CAV3, CCR2, CDK12, CELSR3, CHD8, CHRFAM7A, CILP, CKAP2L, CNNM2, CNTNAP5, COG7, COL19A1, COL5A2, COL6A3, COL7A1, COLGALT2, COPG1, CPT2, CR1, CROCC2, CRYBG1, CTNNB1, CTTNBP2NL, CUX1, CWF19L2, CYP26A1, CYP2W1, DCAF11, DCLK3, DCTN1, DDX11, DIP2C, DIXDC1, DMRT3, DNAH12, DNAH17, DNAH2, DNAH3, DNAH8, DNAJC6, DSP, DST, DYNC1H1, DYNC2H1, DZIP1L, ECM1, EIF4G3, ELOA, ELOVL3, ENAH, ENTREP1, ERBB3, EXO1, FAT3, FAT4, FBXO28, FBXO32, FCRL5, FEZF2, FGFR2, FLG, FLG2, FSCN1, GAB1, GCNT2, GIGYF1, GLI1, GLI2, GRM4, GTF3C5, H2AC13, HDAC9, HDGFL1, HEXIM2, HGF, HHAT, HLA-DOA, HPD, ICAM2, IRF7, IRX1, IST1, ITPR1, ITPR3, KDM4D, KHNYN, KIAA0408, KIAA1549, KIAA1671, KLK4, KRAS, KRT15, KRTAP26-1, KRTCAP3, LAMB1, LDLRAD3, LEUTX, LIG3, LRIG3, LRIT3, LRP2, LRRC14, LTBP4, LZTS2, MACC1, MAGEL2, MBOAT7, MCF2L2, MECOM, MEI1, MICAL3, MKI67, MLXIPL, MMS19, MPZL2, MRC1, MROH8, MRTO4, MTCL1, MUC16, MUC17, MYBPC2, MYH1, MYH10, MYH13, MYH6, MYH7, MYH7B, MYOM3, MYOZ3, N4BP2, NAALAD2, NCAN, NCSTN, NECAB2, NUAK2, OBSL1, OPCML, OR4C6, OR8K3, ORC1, OSBPL3, PAG1, PCDHA1, PERP, PIK3CA, PITPNM1, PJVK, PLCL1, PLEKHG4B, PLOD3, PLPP4, PNLIPRP3, PPFIA2, PRAMEF4, PREX2, PROCA1, PRR12, PRRC2C, PRTG, PTGES2, PTGFR, PTGR2, PTPN23, PYDC2, QKI, RAB6B, RAPGEF1, RAPGEF4, RASGEF1A, RELCH, RHOT2, RNF14, RPS6KC1, RTEL1, RUSC2, RYR1, RYR3, SACK1E, SCNN1A, SECISBP2L, SEMA5B, SERPING1, SGK3, SHC1, SIGLEC1, SLC13A4, SLC18A3, SLC25A34, SLC26A4, SLC37A1, SLC3A2, SLC44A5, SLC45A2, SLC6A7, SLIT1, SMC5, SNAP91, SNX32, SOAT2, SPEF2, SPEN, SPHKAP, SPOCD1, STAB1, STRADA, STT3A, SUGT1, SVEP1, SYCE1L, TAF11L11, TAS1R2, TBC1D14, TBCE, TBX3, TERT, TET1, TEX15, TFIP11, TG, THOC6, TIGD1, TLN2, TMEM59L, TNXB, TOE1, TOPAZ1, TOR1AIP1, TP53, TPCN1, TPP1, TRIM71, TRPM3, TRPV6, TSPAN11, TTC13, TTLL2, TTN, TWIST1, UBR5, UNC45B, UNC79, UTP20, VEPH1, VILL, VSTM2L, WDR73, WEE1, WWP2, XCR1, XPO5, ZC3H4, ZFAT, ZFHX4, ZFPM2, ZNF197, ZNF217, ZNF219, ZNF365, ZNF469, ZNF470, ZNF800, ZNF860, ZNF880
Column: 41598_2025_90136_MOESM4_ESM.xlsx-Best-Peptides-Unnamed_0

Paper: PMC11906592 (part 2 of 2)
